Source: Rummagene, which extracts columns of genes from supplementary tables. Genes are given as human symbols even where the study used another organism, and not in the table's order.

Genes (58): AHSG APOA1 APOA2 APOA4 APOB APOC2 APOC4 APOE APOH APOM C4A C4B C4BPA C7 C8B C8G CFB CFH CFHR1 CFHR2 CFI CPB2 CPN2 DNAJC25 ECM1 F12 F2 FCN3 FMN2 GC GCK HP HRG ITIH3 LPA LRG1 MARK1 MRPS34 MYRIP PF4 PGLYRP2 PON1 PROZ PRPH2 PZP RPIA SAA1 SAA2 SAA4 SERPINA1 SERPIND1 SERPINF1 SERPINF2 SERPING1 SPATA31G1 TF UGT2B11 VWF
Column: 41467_2023_36491_MOESM7_ESM.xlsx-Sheet1-Unnamed_1
Caption: 3. Also, we calculated the statistical power for each association in 195 pQTLs, whereof 14**6**  Supplementary Data 6

Genes (68): A2M ABO AHSG AIF1 APOA1 APOB APOC1 APOC3 APOC4 APOE BAG6 C4BPA C7 C8B CD164L2 CEBPZ CFH CFHR2 CFHR3 CFI CPB2 CPN2 CREB3L1 CSNK2B F10 FCN3 FETUB GC GRK6 HPR HRG HSPA1L ITGAX ITIH1 KCNT2 LMAN2 LPA MAP3K6 NOTCH4 PF4 PKD1L3 PON1 PON3 PZP RASAL3 RGS14 RNF225 RPRD2 RPS5 SAA2 SAA2-SAA4 SEMA6B SERPINA1 SERPINA6 SERPINF1 SERPINF2 SKIC2 SLC34A1 SRPRB TARS2 TF TMEM97 TNXB TOMM40 TXNL4B UBE2L6 WHR1 ZC3H13
Column: 41467_2023_36491_MOESM4_ESM.xlsx-Sheet1-Unnamed_5
Caption: model-based genome-wide association analysis (GCTA-MLMA) of approximately 5 million autosomal variants against levels of **3**  Supplementary Data 3

Genes (61): AHSG APOA1 APOA2 APOA4 APOB APOC1 APOC2 APOC4 APOE APOH APOM C4A C4B C4BPA C7 C8B C8G CFB CFH CFHR1 CFHR2 CFI CPB2 CPN1 CPN2 DNAJC25 ECM1 F12 F13B F2 F5 FCN3 GC GCK HP HRG ITIH3 KLKB1 KNG1 LPA LRG1 LUM MARK1 MRPS34 MYRIP PF4 PON1 PROZ PRPH2 PZP SAA1 SAA2 SAA4 SERPINA1 SERPINA4 SERPIND1 SERPINF1 SERPINF2 SPATA31G1 TF VWF
Column: 41467_2023_36491_MOESM10_ESM.xlsx-Sheet1-Unnamed_1
Caption: risk of CAD and type 2 diabetes (T2D) (P < 8.4 × 10−6, i.e., 0.05/5**9**)  Supplementary Data 9

Genes (19): APOA4 APOB APOC2 APOC4 APOE APOH C4A C4B DNAJC25 F12 F2 GCK HP LPA SERPIND1 SERPINF2 SPATA31G1 TF VWF
Column: 41467_2023_36491_MOESM13_ESM.xlsx-Sheet1-Unnamed_1
Caption: relevant traits, with a total of 60 protein–phenotype associations (Fig. 6a and Supplementary Data **12**)  Supplementary Data 12

Genes (41): AHSG APOA1 APOA2 APOA4 APOB APOC1 APOE APOM C4BPA C7 CFB CFH CFHR1 CFHR2 CFI CPB2 CPN1 ECM1 F13B F2 F5 FCN3 GC GCK HP HRG ITIH3 KLKB1 KNG1 PF4 PON1 PZP SAA1 SAA4 SERPINA1 SERPINA4 SERPIND1 SERPINF1 SERPINF2 TF VWF
Column: 41467_2023_36491_MOESM15_ESM.xlsx-Sheet1-Unnamed_1
Caption: i.e., 0.05/82 computed by 41 proteins across two populations, Fig. 7c and Supplementary Data **14**  Supplementary Data 14

Genes (275): A1BG A2M ACD ACYP2 ADIPOQ AFM AGT AHSG AMBP AP5M1 APCS APOA1 APOA2 APOA4 APOB APOC1 APOC2 APOC3 APOC4 APOD APOE APOF APOH APOL1 APOM ARHGAP33 ATP5MGL ATRN AZGP1 B4GALT2 BCHE BNC2 BRD10 BRD3 BTD C15orf61 C1QA C1QB C1QC C1R C1RL C1S C2 C3 C4A C4B C4BPA C4BPB C5 C6 C7 C8A C8B C8G C9 CA10 CAMKK1 CASR CCDC181 CCDC54 CD5L CES2 CFB CFH CFHR1 CFHR2 CFI CFP CHST4 CIT CLEC3B CLU CNDP1 COL2A1 COL8A1 COPG2 CP CPB2 CPN1 CPN2 CRYBG3 DGKK DHX34 DLAT DNAJC25 DOCK11 DOK5 DPM3 DRC9 ECM1 EHBP1L1 EIF3B EML6 ERF F10 F12 F13B F2 F5 F9 FAM13A FAM78B FBLN1 FBXL20 FCMR FCN3 FGA FLOT2 FMN2 FMNL3 FN1 FNIP2 FRYL FTCD GARIN2 GC GCK GCN1 GFI1 GFPT1 GLRB GP1BA GPX3 GSN HABP2 HBA2 HBB HERC3 HIPK1 HIVEP3 HMCN1 HP HPX HRG HSDL2 HYDIN IFT46 IGF2 IGFALS INPP5D IRX5 ITGAL ITIH1 ITIH2 ITIH3 ITIH4 ITPR3 IVD JAK2 JCHAIN KAT5 KIF1A KLHL15 KLKB1 KLRC4 KNG1 LAMP5 LBP LCAT LILRB4 LPA LPIN1 LRG1 LUM MAMDC2 MARK1 MBTPS1 MCM9 MMP28 MRPL19 MRPL45 MRPL58 MRPS34 MSI1 MTA1 MTTP MTX3 MYO18B MYRIP NELFA NPHS1 OPHN1 ORM1 ORM2 PABPN1L PARD3 PDPR PEBP1 PF4 PGLYRP2 PLCB1 PLEKHH2 PLG PLTP PON1 PPBP PPP2R1A PRAG1 PRICKLE2 PROC PROS1 PROZ PRPH2 PSME4 PZP RABGEF1 RAD50 RASIP1 RBP4 RETSAT RFC1 RGS8 RLF RPIA SAA1 SAA2 SAA4 SALL2 SCFD2 SELENOP SELL SEMA4D SERPINA1 SERPINA3 SERPINA4 SERPINA6 SERPINA7 SERPINB5 SERPINC1 SERPIND1 SERPINF1 SERPINF2 SERPING1 SHBG SI SIRT7 SMG5 SMN2 SPATA31G1 SPMAP2 SPTBN5 SRGAP1 ST8SIA1 SYDE2 SZT2 TAS1R3 TBC1D2 TDRD1 TF TFB2M THBS1 TLE2 TMEM185A TOPBP1 TTC27 TTN TTR UGT2B11 UGT8 UHRF2 USP20 USP45 VTN VWF WHAMM XDH YAE1 YAP1 ZACN ZNF177 ZNF268 ZNF397 ZNF426 ZNF530 ZNF672
Column: 41467_2023_36491_MOESM12_ESM.xlsx-Sheet1-Unnamed_2; 41467_2023_36491_MOESM3_ESM.xlsx-Sheet1-Unnamed_2
Caption: lactate dehydrogenase (LDH), and albumin/globulin ratio (AG), were associated with specific proteins (Supplementary Data **11**)  Supplementary Data 11

Genes (42): AHSG APOB APOC2 APOC4 APOE APOM C4A C4B C7 C8G CFB CFHR1 CFHR2 CFI CPB2 CPN2 DNAJC25 ECM1 F12 FCN3 FMN2 GCK HP HRG LPA LRG1 MARK1 MRPS34 MYRIP PF4 PON1 PROZ PRPH2 PZP RPIA SAA1 SAA2 SERPIND1 SPATA31G1 TF UGT2B11 VWF
Column: 41467_2023_36491_MOESM5_ESM.xlsx-Sheet1-Unnamed_1
Caption: The median value of variance explained by an independent lead genetic variant was 0.03**4**  Supplementary Data 4

Genes (66): AHSG APOA1 APOA2 APOA4 APOB APOC1 APOC2 APOC4 APOE APOH APOM C4A C4B C4BPA C7 C8B C8G CFB CFH CFHR1 CFHR2 CFI CPB2 CPN1 CPN2 DNAJC25 ECM1 F12 F13B F2 F5 FCN3 FMN2 GC GCK HP HRG ITIH3 KLKB1 KNG1 LPA LRG1 LUM MARK1 MRPS34 MYRIP PF4 PGLYRP2 PON1 PROZ PRPH2 PZP RPIA SAA1 SAA2 SAA4 SERPINA1 SERPINA4 SERPIND1 SERPINF1 SERPINF2 SERPING1 SPATA31G1 TF UGT2B11 VWF
Column: 41467_2023_36491_MOESM11_ESM.xlsx-Sheet1-Unnamed_1
Caption: performed two-sample Mendelian randomization analysis by integrating cis-pQTLs clumped at P < 5 × **10**  Supplementary Data 10

Genes (14): APOA4 APOE C7 CFH CFHR1 CFHR2 F12 F2 GC HP PGLYRP2 PZP SAA2 TF
Column: 41467_2023_36491_MOESM6_ESM.xlsx-Sheet1-Unnamed_1
Caption: We employed a mixed linear model-based genome-wide association analysis (GCTA-MLMA) of approximately **5**  Supplementary Data 5

Paper: PMC9935862
